Paper: PMC9947029 (part 4 of 6)
Source: Rummagene, which extracts columns of genes from supplementary tables. Genes are given as human symbols even where the study used another organism, and not in the table's order.

Column: 125_2022_5856_MOESM3_ESM.xlsx-Stage3_PFG-GeneName
Caption: (XLSX 1286 kb)
Genes (1155): A2M, AARS1, ABCA3, ABCA5, ABHD15, ABI2, ABLIM1, ACAA1, ACSL1, ADA2, ADAM22, ADAM23, ADAM28, ADAMTS13, ADAMTS20, ADARB2, ADCY3, ADGRB2, ADGRF3, ADGRG1, ADGRG6, ADGRL3, ADGRV1, AFF2, AFF3, AFP, AGAP2, AGPAT2, AGPAT5, AGT, AKAP11, AKAP12, AKR1D1, AKT3, ALAD, ALDH1A1, ALDH1L1, AMDHD2, AMHR2, AMPD2, AMPH, ANK2, ANKDD1A, ANKRD13B, ANKRD35, ANKRD9, ANO2, ANTXR1, ANXA11, ANXA5, APBB1, APC2, APH1B, APLN, APLP1, APOA1, APOA2, APOB, APOBEC3C, APOC1, APOE, ARAP2, ARAP3, ARFGEF3, ARG1, ARHGAP18, ARHGAP9, ARHGDIA, ARHGEF28, ARHGEF40, ARL10, ARMCX4, ARNT2, ARSG, ASAH1, ASGR2, ASPHD2, ASTN1, ATCAY, ATL1, ATP1A2, ATP1A3, ATP1B3, ATP6V0E1, ATP6V0E2, ATP8A2, ATRNL1, AURKAIP1, B2M, B3GAT1, B3GNT5, B4GALNT1, B4GALT1, BAALC, BACH2, BBIP1, BCAS4, BDH1, BEND6, BHMT, BICD1, BIN1, BLVRB, BMERB1, BOK, BRD3OS, BRI3BP, BRINP2, BTG2, C14orf39, C17orf107, C1QTNF1, C1orf21, C1orf226, C1orf54, C22orf42, C2orf72, C2orf81, C8orf34, CA11, CACNA1A, CACNB1, CACNB4, CACNG4, CACNG8, CALB1, CALCA, CALCB, CALHM2, CALY, CAMK1D, CAMK1G, CAMK2A, CAMK2N1, CAMK4, CAPG, CAPN13, CAPN14, CAPN6, CARD6, CARMIL3, CASP10, CASP6, CBARP, CBFB, CBX6, CCDC136, CCDC177, CCDC181, CCDC184, CCDC198, CCDC30, CCDC74A, CCDC74B, CCDC80, CCKBR, CCNA1, CD151, CD164, CD200, CD302, CDC25B, CDH11, CDK18, CDK2, CDKL2, CDKN1C, CDKN2B, CDX2, CELF2, CELF3, CELF5, CELSR2, CELSR3, CEND1, CEP126, CEP68, CEP85L, CERS6, CFAP300, CFTR, CGN, CHDH, CHKA, CHN1, CHST1, CHST9, CIB1, CKB, CLCN4, CLDN4, CLDN6, CLGN, CLIC6, CLIP3, CLMP, CLSTN1, CNIH2, CNKSR2, CNNM2, CNP, CNTN1, CNTN2, CNTN4, CNTNAP1, CNTNAP4, CNTRL, COCH, COL11A1, COL12A1, COL14A1, COL19A1, COL23A1, COL5A2, COL6A1, COL6A2, COL9A3, COLGALT1, CORO1A, CORO2B, COTL1, CPS1, CPT1C, CRB1, CRB2, CRMP1, CSF3R, CSGALNACT1, CSGALNACT2, CSMD2, CSMD3, CST1, CST3, CTNNA2, CTSA, CTSD, CTSH, CTSZ, CTTNBP2, CXCL6, CXCR4, CYB5R2, CYBA, CYFIP2, CYP27A1, CYP2U1, CYP4X1, DAB1, DACT3, DCAF15, DCBLD1, DCC, DCHS2, DCLK2, DDIT4L, DDR2, DENND2A, DEPDC7, DESI2, DGAT1, DGKB, DGKE, DGKI, DHX40, DIXDC1, DKK3, DLEU7, DLG4, DLG5, DLX5, DNAH5, DNAJC18, DNAJC22, DNM1, DNMBP, DOCK11, DOCK9, DPF1, DPP4, DPPA4, DPY19L2, DPYS, DPYSL2, DPYSL5, DRP2, DSC3, DSCAM, DTD1, DTX1, DUSP9, DYNC2H1, DYNLT3, DYSF, DZIP1, EBP, ECHDC2, ECRG4, EFHC1, EFNA1, EFNB3, EFR3B, EGFL6, EGFL7, EHBP1, EHBP1L1, EIF4E3, ELAPOR1, ELAVL3, ELAVL4, ELMO1, ELMOD1, ELOVL4, ELOVL5, EML2, EML6, ENO2, ENO3, EPAS1, EPHA1, EPHA6, EPOP, EPRS1, EPS15, EPS8L2, ERBB3, ERVH48-1, ESM1, ESRRG, EVC, EYA1, F8, FABP1, FAIM2, FAM124A, FAM131B, FAM135A, FAM135B, FAM13A, FAM167A, FAM171B, FAM181B, FAM20A, FAM216A, FAT3, FBN1, FBXL7, FBXO41, FCHO1, FEZ1, FGF2, FHL1, FHOD3, FILIP1L, FKBP10, FLNB, FLT3, FMN2, FN1, FNDC7, FOLR1, FRAT2, FRK, FRMD3, FRMD5, FRMD8, FRRS1L, FRY, FSD1, FUT1, FUT9, FXYD6, FXYD7, FYN, G0S2, GABBR1, GABRA3, GAL, GALE, GALNT16, GALNT18, GASK1B, GCK, GDAP1, GDI1, GGT1, GGT7, GJB1, GLDC, GLI1, GLI2, GLMP, GLUD1, GLYATL2, GLYCTK, GM2A, GNAZ, GNG2, GNG3, GNG8, GPBAR1, GPC2, GPR162, GPR173, GPR180, GPR63, GPR85, GPRASP2, GPRASP3, GPRC5B, GPRIN2, GPRIN3, GRB10, GRHL3, GRIA3, GRIA4, GRIK5, GRK3, GRM3, GRN, GRPEL2, GRTP1, GSDME, GSTA1, GSTA2, GSTK1, GSTO1, GTF2A1, GUCY1A2, GZF1, HAPLN3, HCN4, HDHD3, HEATR6, HEBP1, HECW1, HEG1, HES4, HES6, HHIP, HHLA1, HLA-DPA1, HLTF, HMCN1, HMGCLL1, HMGCS2, HPDL, HPGD, HPSE, HS3ST5, HS6ST2, HSD11B2, HSPA13, IARS1, ICA1L, IDH1, IDS, IFIT5, IFT140, IGFBP2, IGFBP3, IGSF1, IGSF11, IGSF21, IHH, IKZF4, IL1RAP, IL4R, ILDR2, IMP3, INF2, IQGAP2, IRAK1BP1, IRX1, ITGA2, ITGA3, ITM2A, ITPR1, ITPRIP, JADE1, JADE3, JAKMIP2, JAM2, JAM3, JPH3, JPH4, KANK2, KAT6B, KATNAL1, KBTBD4, KCNA3, KCNAB1, KCNAB2, KCND2, KCNG1, KCNH2, KCNH5, KCNIP4, KCNJ16, KCNJ9, KCNQ3, KCNS3, KCNT2, KCTD11, KCTD17, KDM6A, KEL, KIF1A, KIF1C, KIF21B, KIF3A, KIF5A, KIF5C, KIRREL1, KIRREL3, KITLG, KLF7, KLHDC8B, KLHL13, KLHL21, KLHL29, KLHL3, KLHL36, KLKB1, KRT18, KSR1, KSR2, L1CAM, LAMP3, LANCL1, LARP6, LASP1NB, LCP1, LEFTY2, LEPROTL1, LGALS3, LGALS3BP, LGMN, LGR4, LGR5, LHX1, LIN7A, LIPC, LIPE, LMO3, LMTK3, LONRF2, LOXL2, LOXL3, LPAR6, LPGAT1, LRCH2, LRIG3, LRP1, LRP12, LRP3, LRP4, LRRC49, LRRC4B, LRRC55, LRRC8C, LRRK1, LRRK2, LRRN3, LRRTM1, LSAMP, LUZP2, LYSMD4, MACC1, MAFK, MAGI2, MANEAL, MANSC1, MAP1A, MAP1B, MAP2, MAP3K12, MAP6, MAPK10, MAPRE2, MAPRE3, MARCHF1, MARK1, MARVELD3, MAST1, MB, MBNL3, MCF2L2, MCUB, MED12L, MEF2C, MEGF11, MEX3B, MFSD2A, MFSD6, MGARP, MGAT3, MGAT4A, MGAT4B, MGST1, MGST2, MICAL1, MICAL2, MICU3, MLXIPL, MME, MMP16, MMP17, MMP2, MORN4, MOXD1, MPC1, MPPED2, MPZL2, MRC2, MRPS15, MRPS25, MSH6, MSRB3, MSX2, MTMR7, MTTP, MUC12, MUC4, MXD4, MXRA5, MYEF2, MYH14, MYL3, MYLIP, MYO5A, NACAD, NACC2, NAGPA, NALF1, NAP1L2, NAP1L3, NAT1, NAV3, NCAM1, NCOA7, NCR3LG1, NDNF, NDRG4, NDST3, NECAB1, NEFL, NEGR1, NEK2, NEK6, NELL2, NEU1, NEU3, NEURL1, NEURL1B, NFASC, NFATC1, NFATC4, NFKB1, NHERF1, NIBAN1, NIN, NLGN1, NLGN2, NLGN3, NLGN4X, NLRP1, NMNAT2, NOL4, NOS1AP, NOSTRIN, NOVA1, NOVA2, NR2F1, NRG1, NRG2, NRG3, NRK, NRXN1, NRXN2, NRXN3, NTF3, NTN1, NTN4, NUAK1, NUDT10, NXPE3, NYAP1, ODAD4, OLFML2B, OLFML3, OSBPL6, OTOF, OVOL1, OXTR, P2RX3, PACSIN3, PADI2, PAGR1, PAK3, PAK5, PALM, PAMR1, PARP8, PARVB, PAX9, PBX3, PBXIP1, PCBP4, PCDH15, PCDH17, PCDH20, PCDH7, PCDH9, PCED1B, PCNX2, PCSK1N, PCSK9, PCYOX1L, PCYT1B, PCYT2, PDE5A, PDGFD, PDGFRA, PDGFRL, PEG10, PFKM, PFKP, PGAP1, PGAP4, PGAP6, PGBD5, PGGHG, PGP, PHACTR1, PHACTR3, PHETA2, PHF21A, PHYHIP, PIANP, PIGZ, PIP4P2, PIP5KL1, PITPNM1, PITX1, PITX2, PKD2, PKP3, PLA2G12B, PLA2G3, PLA2G7, PLCB1, PLCB3, PLCB4, PLCL1, PLEKHB1, PLG, PLIN3, PLP1, PLPPR1, PLPPR5, PLSCR1, PMEL, PNMA1, PNMA2, PNPLA3, PPFIA2, PPIC, PPM1E, PPP1R17, PPP4R4, PRAF2, PRDX1, PREPL, PREX2, PRICKLE2, PRKAB2, PRKAR2B, PRKG1, PRLR, PRMT2IP, PROSER3, PRR5L, PRRT2, PRRT3, PRSS23, PRSS3, PRSS33, PRUNE2, PSD2, PSIP1, PSMB4, PSMB8, PTGR1, PTP4A3, PTPN13, PTPRD, PTPRM, PTPRU, PURG, PVR, PYGL, RAB12, RAB17, RAB25, RAB31, RAB33A, RAB36, RAB37, RAB39B, RAB6B, RAB8B, RADX, RAI14, RAI2, RARB, RBBP8NL, RBFOX1, RBP4, RD3, RDH12, REEP2, RETREG1, REV3L, RFLNA, RFX3, RFX7, RGL1, RGMB, RGN, RGS10, RGS9, RHEBL1, RHOBTB2, RHOF, RHOQ, RIC3, RIMS4, RNF112, RNF128, RNF145, RNF150, RNF182, RNF212, RNF39, RNF43, RNPEPL1, ROBO1, RORA, RP2, RPS6KA6, RPS6KB2, RSL24D1, RSPH9, RSPO2, RSPO3, RSPO4, RSRP1, RTL5, RTN1, RTN4RL2, RTP1, RUNDC3A, RUNX1, RUSC2, S100A10, S100A11, S100A14, SACK1F, SACS, SALL1, SAMD11, SAMD14, SAPCD2, SARM1, SAT1, SBSPON, SCAMP5, SCG3, SCG5, SCHIP1, SCN1A, SCN3A, SCN4A, SCN8A, SCPEP1, SCRN1, SCUBE1, SCUBE3, SDC4, SDK2, SEC24D, SEC61A2, SELENBP1, SELENOM, SELENOP, SEMA3D, SEMA3F, SEMA4A, SEMA4B, SEMA4F, SEMA5A, SEMA6B, SEMA6D, SEPTIN3, SEPTIN6, SERP2, SERPINB1, SERPINE1, SERPINF2, SERPING1, SETBP1, SFI1, SFRP5, SGCB, SGCE, SGIP1, SGPP2, SH2D3C, SH2D4A, SH3BP4, SH3GL2, SH3KBP1, SHANK1, SHISA4, SHISA6, SHLD2, SIAE, SIK1, SIPA1, SIX3, SLC16A12, SLC17A9, SLC1A2, SLC1A3, SLC1A4, SLC22A17, SLC24A3, SLC24A4, SLC25A1, SLC25A5, SLC28A2, SLC2A3, SLC2A4RG, SLC30A1, SLC30A10, SLC38A1, SLC38A12, SLC38A3, SLC38A4, SLC39A5, SLC39A6, SLC3A2, SLC44A4, SLC45A1, SLC49A3, SLC4A8, SLC6A15, SLC6A8, SLC7A3, SLC8A1, SLC9B2, SLCO2B1, SMAD3, SMKR1, SMLR1, SMOC1, SMPDL3B, SNAP23, SNAP91, SNX32, SOBP, SORBS1, SORBS2, SORCS1, SORCS2, SORCS3, SORL1, SOX18, SOX2, SOX5, SP8, SPATA13, SPEG, SPR, SPRY2, SPTLC3, SRCIN1, SRGAP2, SSBP2, SSH3, ST3GAL1, ST6GAL2, ST6GALNAC1, ST6GALNAC3, ST6GALNAC4, ST8SIA3, STAC, STAP2, STARD9, STAT1, STEAP1, STEAP3, STK10, STK33, STK39, STMN4, STOX2, STRA6, STRADB, STX1B, STXBP1, SULT1A1, SULT2A1, SV2A, SVIL, SYK, SYNGAP1, SYNGR3, SYT1, SYT11, SYT9, TAC1, TAC4, TACC1, TACC2, TAFA2, TAGLN2, TAGLN3, TBC1D9, TBCB, TBXT, TCEAL5, TCEAL7, TCF4, TCF7, TCIRG1, TDO2, TECRL, TEF, TENM4, TEX15, TFPI2, THBS3, THSD7B, THY1, TIAM1, TIFA, TIMCC, TJP2, TJP3, TLCD3B, TLE2, TLE6, TLR2, TM4SF18, TMBIM1, TMC4, TMC6, TMEFF2, TMEM130, TMEM132D, TMEM169, TMEM178B, TMEM200A, TMEM200B, TMEM200C, TMEM255A, TMEM35A, TMEM37, TMEM47, TMEM54, TMEM59L, TMEM87B, TMEM92, TMOD2, TMSB4X, TOX2, TP53INP1, TP53INP2, TPMT, TRABD, TRANK1, TRIB3, TRIM14, TRIM17, TRIM2, TRIM38, TRIM46, TRIM5, TRIP10, TRIP6, TRO, TRPC1, TRPC3, TRPM2, TRPM3, TSC22D3, TSGA10IP, TSHZ2, TSPAN31, TSPAN7, TSPOAP1, TSPYL4, TTBK1, TTC39A, TTLL10, TTLL6, TTLL9, TTR, TUBA1A, TUBA1C, TUBB2B, TUBB4A, TUBB4B, TUBE1, TUNAR, TVP23A, UBE2L6, UCHL1, UGT2B11, UNC5A, VASH1, VAT1L, VEGFA, VWA2, VWA5B2, WASF1, WDFY2, WDR35, WDR54, WIF1, WNT11, WNT3, WTIP, XKR5, XKRX, YIF1A, ZBTB26, ZBTB40, ZC2HC1A, ZDHHC13, ZDHHC15, ZDHHC9, ZFAND1, ZFHX2, ZFP42, ZFP69B, ZMAT1, ZNF365, ZNF521, ZNF587, ZNF600, ZNF614, ZNF703, ZNF714

Column: 125_2022_5856_MOESM3_ESM.xlsx-Stage4_PE-GeneName
Caption: (XLSX 1286 kb)
Genes (1328): A1CF, A2M, ABAT, ABCA1, ABCA3, ABHD12B, ABHD15, ABI2, ABLIM2, ABLIM3, ABTB2, ACACB, ACAN, ACOT11, ACOT7, ACSL4, ACSM3, ACTC1, ACTL6B, ADA2, ADAM12, ADAM22, ADAM23, ADAMTS1, ADAMTS19, ADAMTS9, ADAMTSL3, ADAMTSL4, ADCY1, ADCYAP1R1, ADD2, ADD3, ADGRA1, ADGRB2, ADGRF3, ADGRG1, ADGRG7, ADI1, ADISSP, ADRA2A, ADSS2, AFF3, AFP, AGAP2, AGPAT2, AGPAT5, AGRN, AGT, AHNAK, AHR, AKAP6, AKR1D1, AKT3, ALAD, ALB, ALDH1L1, AMER3, AMHR2, AMIGO2, AMPH, ANGPT2, ANKDD1A, ANKRD1, ANKRD13B, ANKRD35, ANKS1A, ANO2, ANXA11, ANXA2, ANXA6, AP3B2, AP5B1, APBA1, APBB1, APC2, APLN, APLP1, APOA1, APOA2, APOBEC3C, APOE, ARAP2, ARAP3, ARHGAP10, ARHGEF15, ARID5A, ARID5B, ARK2C, ARNT2, ASB2, ASIC4, ASPDH, ASPH, ASPHD2, ASTN1, ATCAY, ATL1, ATP13A4, ATP1A3, ATP1B3, ATP2B2, ATP6V0E2, ATP6V1G2, ATP8A2, ATRNL1, AVPI1, B3GALT2, B3GAT1, B3GAT2, B3GLCT, B4GALNT1, B4GALT1, BAALC, BABAM2, BBIP1, BHMT, BICDL2, BMERB1, BMP2K, BMP8B, BNIP3L, BRINP2, BSN, BTBD17, BTBD3, C14orf132, C1QL1, C1QL3, C1QTNF1, C1orf116, C1orf21, C1orf54, C22orf42, C2orf80, C2orf81, C6, C6orf132, CA11, CA2, CABP7, CACHD1, CACNA1C, CACNA1E, CACNA1G, CACNA1I, CACNA2D3, CACNB1, CACNB4, CACNG4, CACNG7, CACNG8, CADPS, CALCB, CALHM2, CALY, CAMK1D, CAMK1G, CAMK2A, CAMK2N1, CAMK4, CAPN2, CAPSL, CARD6, CARMIL2, CARMIL3, CASP10, CASP6, CBARP, CC2D2A, CCDC112, CCDC120, CCDC177, CCDC181, CCDC184, CCDC198, CCDC40, CCDC74A, CCDC74B, CCDC80, CCNA1, CCNE1, CD151, CD164, CD200, CD302, CD82, CDC25B, CDC42BPG, CDCP1, CDH12, CDH17, CDH18, CDH22, CDH26, CDK2, CDK5R1, CDK5R2, CDKL2, CDKN1A, CDKN2D, CDON, CDV3, CDX2, CEBPD, CELF3, CELF5, CELSR2, CEND1, CENPV, CEP126, CEP170B, CEP85L, CFAP300, CFAP36, CFAP54, CFTR, CGN, CHDH, CHKA, CHN1, CHN2, CHRNA4, CHRNB2, CHRND, CHST1, CHST2, CHST9, CIMAP3, CKB, CLCN3, CLCN4, CLDN19, CLDN6, CLGN, CLIP3, CLTRN, CLVS1, CLVS2, CNGA3, CNGB1, CNIH2, CNMD, CNP, CNRIP1, CNTLN, CNTN1, CNTNAP1, CNTNAP3B, CNTNAP4, COL12A1, COL16A1, COL1A1, COL22A1, COL26A1, COL27A1, COL4A1, COL4A2, COL4A5, COL5A2, COL6A1, COL6A2, COL6A3, COL9A3, CORO1A, CORO2B, COTL1, COX20, CPA2, CPAMD8, CPEB2, CPM, CPN1, CPNE5, CPT1C, CRB1, CRB2, CREB3L2, CREB3L3, CREBL2, CRHBP, CRIP2, CRISPLD1, CRMP1, CROCC, CSGALNACT1, CSGALNACT2, CST1, CTDSPL, CTHRC1, CTNNA2, CTSB, CTSC, CTSZ, CYBA, CYFIP2, CYP2U1, CYREN, CYRIA, DAB1, DACH1, DACT3, DAG1, DCAF15, DCC, DCHS2, DCLK2, DCX, DDC, DENND6B, DEPP1, DGKE, DGKI, DHCR24, DHX40, DKK1, DLEU7, DLG4, DLG5, DMTN, DNAH5, DNAJC15, DNAJC18, DNAJC22, DNER, DOCK11, DOK5, DOK6, DPEP1, DPF1, DPP10, DPP4, DPY19L2, DPYD, DPYSL2, DPYSL5, DRC1, DRD2, DRICH1, DRP2, DSCAM, DSE, DTD1, DTNA, DTX1, DYNC2H1, DYNLT3, DYSF, DZIP1, EBF2, EEIG1, EFHC1, EFHD1, EFNA1, EFNB3, EGFL7, EGFLAM, EHBP1, EID1, EIF4E3, ELAPOR1, ELAVL2, ELAVL3, ELAVL4, ELFN2, ELMO2, ELMOD1, ELOVL4, EMB, EMC4, EML2, EML6, ENHO, ENOX1, EPAS1, EPB41L5, EPHA8, EPHB1, EPHB4, EPHB6, EPS15, EPS8L2, ERBB2, ERBB3, ERICH3, ERVH48-1, ESRP2, ESRRG, ETS1, ETS2, EVC, F10, F3, FABP1, FABP3, FAM110B, FAM124A, FAM131B, FAM135A, FAM135B, FAM171B, FAM184A, FAM216A, FAM234B, FAM3B, FAR2, FASN, FBLIM1, FBLN1, FBLN5, FBN3, FBXL16, FCHO1, FEZ1, FGA, FGB, FGF2, FGFR3, FGFR4, FGFRL1, FGG, FHL1, FHL2, FHOD1, FILIP1L, FMN2, FMO4, FNDC5, FNDC7, FOLR1, FRK, FRMD4A, FRMD6, FRMPD2, FRRS1L, FRY, FSD1, FSTL5, FURIN, FUT9, FXYD6, FYN, GABRA3, GABRB2, GABRQ, GALE, GALNT10, GALNT14, GALR1, GC, GCK, GDAP1, GDAP1L1, GDI1, GGT1, GGT5, GGT7, GIPR, GJB1, GLDC, GLIPR2, GLIS3, GLYCTK, GNAI1, GNAZ, GNG2, GNG3, GNG4, GNG8, GOLGA2, GOLGA7B, GOLPH3L, GPBAR1, GPC2, GPC5, GPR142, GPR157, GPR162, GPR173, GPR179, GPR85, GPRC5B, GPRIN1, GPRIN3, GPX2, GPX3, GRB7, GRHL3, GRIA3, GRIA4, GRIK2, GRIK5, GRK3, GRK5, GRM3, GRM7, GRM8, GRN, GSDME, GSTA1, GSTA2, GUCY1B1, GUCY2C, GYG1, H6PD, HACD2, HAND1, HDHD3, HEATR6, HEBP1, HECW1, HECW2, HEPACAM2, HES4, HHIP, HK1, HLA-DPB1, HLA-DQB1, HLA-G, HLTF, HMCN1, HMGCS2, HOXB2, HPCA, HPCAL4, HPDL, HPGD, HPSE, HPX, HRH3, HSBP1L1, HSD11B2, HSPA13, HSPG2, HYI, ICA1L, ICAM1, ICOSLG, IDS, IFI16, IFI27L2, IFIT5, IGDCC4, IGF2, IGFBPL1, IGSF21, IHH, IKZF4, IL1RAP, IL4R, IL6R, INA, INF2, INPP1, INS, INSIG2, INSM1, INSRR, IRX5, ISX, ISYNA1, ITGA5, ITGB4, ITPRIPL2, JADE3, JAKMIP2, JAM2, JAM3, JCAD, JOSD2, JPH4, KANK2, KATNAL1, KBTBD4, KCNA3, KCNAB1, KCNAB2, KCNB2, KCNC1, KCND2, KCNH2, KCNH5, KCNH8, KCNJ13, KCNJ9, KCNK15, KCNK3, KCNMB1, KCNQ3, KCNS2, KCNT2, KCTD17, KDM6A, KEL, KIAA0319, KIAA1755, KIF19, KIF1A, KIF1C, KIF21B, KIF3A, KIF5A, KIF5C, KIFAP3, KIRREL3, KITLG, KLF13, KLF7, KLHDC7A, KLHDC8A, KLHDC8B, KLHL13, KLHL35, KRT18, KRT19, KRT8, KSR2, L1CAM, LAMB2, LANCL1, LARGE2, LASP1NB, LCA5, LCAT, LCN15, LDLRAP1, LEPROTL1, LGALS14, LGALS3, LGMN, LHX1, LHX4, LIN7A, LMO3, LMO7, LONRF2, LONRF3, LOXL2, LOXL3, LPAR6, LRATD1, LRP12, LRP3, LRP4, LRP5, LRRC32, LRRC42, LRRC49, LRRC4B, LRRC55, LRRC75A, LRRC8C, LRRC8E, LRRN3, LTBP3, LUZP1, LY6E, LY6H, LZTS2, MAB21L4, MACC1, MAF, MAGI2, MAN2A2, MANSC1, MAP1A, MAP1B, MAP2, MAP3K1, MAP3K12, MAP3K21, MAP3K8, MAP6, MAPK10, MAPK8IP1, MAPK8IP2, MAPRE2, MAPRE3, MAPT, MARCHF4, MARK1, MARVELD2, MARVELD3, MAST1, MATN2, MBNL3, MBOAT2, MBOAT4, MC3R, MCUB, MDGA1, MDK, MED12, MEGF6, MEIS2, MEIS3, MELTF, MEP1A, MERTK, METRN, MFAP2, MFNG, MFSD2A, MFSD6L, MGAM, MGARP, MGAT1, MGAT5B, MGST2, MICAL2, MICU3, MIEF2, MINDY2, MITF, MLF1, MLLT11, MMP14, MMP16, MMP17, MMP19, MMP2, MOB1B, MORC4, MORN4, MOV10, MOXD1, MPPED2, MRC2, MSANTD3, MSN, MSRB3, MSX2, MTMR7, MTTP, MUC12, MUC19, MXRA8, MYH14, MYL7, MYO16, MYO1B, MYO1C, MYO5A, MYOCD, MYOF, MYORG, MYRF, MYT1, NAALAD2, NABP1, NACAD, NACC2, NALF1, NAP1L2, NAP1L3, NAP1L5, NAT1, NAV3, NCALD, NCAM1, NCAN, NCLN, NCR3LG1, NDRG2, NDRG4, NDST3, NECAB1, NECAB2, NECTIN2, NEDD4L, NEGR1, NEK6, NELL1, NEURL1, NEURL1B, NEUROD1, NEUROG3, NEXMIF, NFASC, NFATC1, NFATC4, NFYA, NGFR, NIPAL1, NKAIN1, NKAIN2, NKAIN4, NKX2-2, NLGN1, NLGN2, NLGN3, NLRP1, NLRX1, NMNAT2, NMU, NODAL, NOTCH3, NOVA1, NOVA2, NPAS3, NPAS4, NPTX1, NR4A3, NRARP, NRCAM, NRG1, NRGN, NRXN1, NRXN2, NSG1, NTF4, NTM, NUDT10, NUDT11, NUMBL, NXPE3, NYAP1, OCA2, ODAD3, ODAD4, OGFRL1, OLFM1, OLFML2B, OLFML3, OPCML, OPLAH, ORMDL3, OSR2, OVOL1, P2RX6, PABPC5, PACS1, PACSIN3, PADI2, PAK3, PAK5, PARM1, PARP8, PBXIP1, PCBP4, PCDH15, PCDH20, PCDH9, PCDHB14, PCNX2, PCSK1N, PCYOX1, PCYOX1L, PCYT1B, PCYT2, PDE1A, PDE1B, PDE1C, PDE2A, PDGFD, PDK1, PDLIM1, PDLIM3, PDZD2, PDZD4, PEAK1, PELI3, PGAP1, PGAP6, PGBD5, PGCKA1, PGGHG, PGM3, PHACTR1, PHACTR2, PHACTR3, PHTF1, PHYHIP, PHYHIPL, PI4KB, PIANP, PIEZO1, PIEZO2, PIGZ, PIK3C2B, PIP4P2, PIP5K1A, PIPOX, PITPNM1, PITX1, PITX2, PKIA, PKN3, PLA2G12B, PLA2G3, PLAT, PLBD1, PLCB3, PLCL1, PLEC, PLEKHA6, PLG, PLIN3, PMEL, PNMA1, PNMA2, PNPLA2, PNPLA3, POU3F4, PPFIA2, PPFIBP2, PPM1E, PPM1M, PPP1R11, PPP1R17, PPP1R1A, PPP2R2B, PPP4R4, PRAF2, PRDX6, PREPL, PREX2, PRICKLE1, PRKACB, PRKAR2B, PRKCG, PRKCH, PRKG1, PRLR, PRMT6, PRR5, PRRT2, PRSS35, PRSS8, PRUNE2, PSD, PSD2, PSIP1, PSMB8, PSTPIP2, PTGDR2, PTGER3, PTH2R, PTK7, PTPRO, PURG, PVR, PXDC1, PXN, PYGL, QDPR, RAB11FIP1, RAB12, RAB17, RAB32, RAB33A, RAB36, RAB38, RAB39B, RAB3A, RAB3C, RAB6B, RAB8B, RABGAP1L, RADX, RAMP1, RAP1GAP2, RASA3, RASD1, RASL11B, RASL12, RBM20, RBM38, RBP4, RCL1, RCOR2, RD3, REEP1, REEP2, RELB, RESF1, RETREG1, RFX2, RFX3, RGS10, RGS4, RGS7, RGS8, RGS9, RHBDF1, RHOBTB2, RHOF, RHPN2, RIC3, RIMBP2, RIMKLA, RIPOR2, RIT2, RNF112, RNF128, RNF150, RNF157, RNF182, RNF39, RNF43, ROBO1, RORA, RPL15, RPS6KA3, RPS6KB2, RSPH4A, RSPH9, RSPO3, RSPO4, RTL5, RTN1, RTP1, RUFY3, RUNDC3A, RUNX1T1, RUSC2, RYR1, RYR2, S100A11, S100A13, S100A14, S100A16, SACK1F, SACK1H, SALL1, SAMD14, SARM1, SAT1, SCAMP5, SCARB1, SCG2, SCG3, SCG5, SCHIP1, SCN1A, SCN3A, SCN3B, SCPEP1, SCRT1, SEC14L5, SELENBP1, SELENOP, SEMA3A, SEMA4A, SEMA4F, SEMA4G, SEMA6D, SEPTIN3, SERP2, SERPINA4, SERPINF2, SERPINH1, SERTAD1, SETBP1, SETD1B, SEZ6L, SGCB, SGCE, SGIP1, SGK1, SGPP2, SH2D3A, SH2D3C, SH2D4A, SH3BP4, SH3D19, SH3GL2, SHD, SHISA7, SHISAL1, SHROOM2, SI, SIAE, SIK1, SIPA1, SIT1, SLC12A4, SLC15A2, SLC16A2, SLC17A6, SLC1A1, SLC1A3, SLC22A17, SLC24A3, SLC2A4RG, SLC34A2, SLC38A11, SLC38A6, SLC39A5, SLC39A6, SLC44A5, SLC45A1, SLC46A1, SLC49A3, SLC4A8, SLC6A15, SLC6A17, SLC7A3, SLC7A7, SLC8A1, SLC9A7, SLC9B2, SLCO2B1, SLCO3A1, SLITRK2, SLN, SMAD3, SMIM24, SMOC1, SMPD3, SMPDL3B, SMTN, SNAP23, SNAP91, SNCA, SNCG, SOBP, SORBS1, SORCS1, SOSTDC1, SOWAHB, SOX6, SP8, SPATA13, SPINK1, SPOCK2, SPRN, SPTLC3, SRCIN1, SREBF1, SRGAP3, SRL, SRRM4, SSH3, SSTR3, ST18, ST6GALNAC1, ST6GALNAC2, ST6GALNAC3, ST8SIA1, ST8SIA3, ST8SIA4, ST8SIA5, STAC, STARD13, STARD3NL, STARD9, STAT1, STEAP3, STK33, STMN2, STMN3, STMN4, STOM, STRA6, STRN4, STX1B, STXBP1, STXBP5L, SULT4A1, SURF4, SUSD2, SV2A, SV2C, SVOP, SYCP2L, SYK, SYNGAP1, SYNGR3, SYP, SYT1, SYT10, SYT11, SYT16, SYT4, SYT5, SYT9, TACC2, TAFA2, TAGLN3, TAL1, TANC2, TAPBP, TBCB, TBL1X, TBPL1, TCEA3, TCEAL2, TCEAL4, TCEAL5, TCEAL7, TCF7, TCF7L2, TCIRG1, TECRL, TEK, TENM2, TENT5A, TENT5B, TERF2IP, TFAP2C, TFPI, TGFB1I1, TGIF1, THBS3, THSD7A, THSD7B, THY1, TIMP3, TIPARP, TJP2, TJP3, TLCD3B, TLE2, TLE6, TLN1, TLN2, TM4SF18, TM7SF2, TMC6, TMCC2, TMEFF2, TMEM108, TMEM117, TMEM119, TMEM130, TMEM150C, TMEM151B, TMEM154, TMEM158, TMEM169, TMEM171, TMEM179, TMEM190, TMEM196, TMEM198, TMEM200A, TMEM200B, TMEM200C, TMEM35A, TMEM59L, TMEM63A, TMEM65, TMOD2, TMPRSS4, TMSB15A, TNFRSF10B, TNFRSF12A, TOR1AIP2, TOX, TOX2, TP63, TPD52L1, TPM2, TPPP3, TRIM14, TRIM38, TRIM46, TRIM5, TRIM50, TRIM58, TRIM67, TRIM8, TRIML2, TRIP10, TRIP6, TRPC1, TRPC3, TRPM3, TRPV4, TSGA10IP, TSHZ3, TSPAN7, TSPYL4, TTBK1, TTC9B, TTLL10, TTLL6, TTLL7, TTR, TUBA1A, TUBA1C, TUBB2B, TUBB3, TUFT1, TVP23A, UACA, UBE2L6, UBQLN4, UCHL1, UNC13D, UNC5A, UNC79, UNC80, UNC93B1, USH1C, VANGL2, VASH1, VAT1L, VEGFC, VSTM2A, VSTM2L, VWA2, VWA5B1, VWA5B2, VWDE, WASF1, WASF3, WDR35, WDR54, WNT11, WNT3, WTIP, XPR1, YIF1A, ZBTB26, ZC2HC1A, ZCCHC12, ZCCHC18, ZDHHC13, ZDHHC9, ZFP37, ZFP42, ZNF287, ZNF365, ZNF587, ZNF687, ZNF714, ZSWIM5
